Gene lists read by software from the paper's tables and supplementary files (Rummagene). Names were converted to human gene symbols, whatever the organism studied; row order is not kept.

Genes (258): ABCA13 ACAN ACSL5 ACTA2 ADAMTS17 ADCY2 ADGRE2 ADGRG5 AFF2 AK9 ALOX5AP ALPK2 ANOS1 AOAH APOA4 ARHGAP15 ARHGAP45 ARHGEF26 ARHGEF37 ARHGEF6 ARSI ASIC4 ATP8B4 BCL2L14 BDNF BMP6 CA2 CABP7 CACNB2 CASK CBFA2T3 CCDC175 CCDC180 CCRL2 CD248 CD300LG CD37 CD7 CDK3 CFAP45 CHAC1 CHN1 CHN2 CHRM4 CLCA2 CMA1 COL14A1 COL16A1 COL1A1 COL1A2 COL5A3 COLEC11 CPLX3 CRABP2 CRACR2A CSDC2 CSF1R CSPG4 CTHRC1 CTNND2 CTSS CTXND2 CXCR6 CYP2J2 CYTH4 CYTIP DAB2 DDC DDR2 DEF6 DENND1C DNAH1 DOCK10 DOK2 DOK3 DOP1B DUOX2 DZIP1 ECM1 ECM2 EMB ENPP3 EPHA3 EPHX2 EPOR ERAP2 ESAM ESYT3 ETV7 EXOC3L4 EYA4 FAM78A FBN2 FBXL16 FBXO17 FBXO27 FERMT3 FES FGF21 FKBP7 FLNC FLYWCH2 FNDC1 FOXC2 FREM1 FRMD3 FRMPD1 FYB1 GAB3 GATA1 GATA2 GBX2 GCSAML GFPT2 GLUL GNA15 GPR146 GPR15 GPRASP3 GREM2 GRM8 H2AC11 H2BC18 HCFC1R1 HCLS1 HEPH HORMAD2 HPN HSPB1 ICAM2 IGFBP5 IKZF1 IL2RG IRAG2 ITGA2B ITGA9 ITGAL ITGAM ITGB2 ITK JAKMIP2 KCNJ4 KDM7A KLF14 KLRG1 LAMA4 LAT LCP2 LDHD LIX1 LMAN1L LOXL4 LRP1B LRRC8D LUM LY9 MAML3 MAP4K1 METAP1D MFNG MGAT5B MILR1 MMP9 MOXD1 MS4A2 MTSS1 MYB N4BP2L1 NAPRT NDRG2 NEGR1 NFE2 NGEF NLRP1 NOTCH3 NPR3 NR1H4 OGN ONECUT1 PAQR5 PAXIP1 PDE10A PDE7A PEAK3 PIK3CG PLAC8 PLCB2 PPFIA4 PRKCB PRSS22 PTGDR2 PTGS1 PTPN7 PTPRC PTPRN2 RAB11FIP4 RAB3B RAC2 RASAL3 RASD2 RASL11B RCN3 RCSD1 REPS2 RHOH RINL RIPOR2 ROR2 RPS6KA5 RTN4R RTN4RL2 SAMSN1 SASH3 SCARF2 SCN3A SCNN1B SEMA6C SERPINB2 SFRP2 SFRP5 SHISAL2A SIX2 SKAP1 SLA SLC13A5 SLC18A2 SLC22A11 SLC2A9 SLC38A8 SLC46A3 SLC7A8 SORBS1 SPARC SPI1 ST8SIA5 STAB1 TAGAP TAPBPL TBC1D16 TFDP2 TFRC TIPE2 TMEM229B TNFRSF14 TNFRSF19 TNNI1 TRIM46 TSHZ2 TSPAN18 TUB UBA7 UNC13D UNC5CL VAV1 VGLL2 WAS ZC3H12D ZC4H2
Column: pone.0303470.s004.csv--Hugo_Symbol

Paper: PMC11108205
